Source: Rummagene, which extracts columns of genes from supplementary tables. Genes are given as human symbols even where the study used another organism, and not in the table's order.

Genes (18): PRDM15, GATAD2A, YJEFN3, GMIP, RIPK4, LPAR2, MAU2, CILP2, PDE3B, PBX4, CALCB, CYP2R1, TSSK6, PSMA1, INSC, ZNF101, SUGP1, ATP13A1
Column: mmc2.xlsx-Table_S7-Unnamed_11; mmc2.xlsx-Table_S7-Unnamed_12

Genes (12): C2CD2, YJEFN3, CALCB, CYP2R1, RRAS2, MAU2, PRDM15, INSC, PDE3B, GATAD2A, ATP13A1, COPB1
Column: mmc2.xlsx-Table_S8-Unnamed_5

Genes (11): RRAS2, YJEFN3, PRDM15, MAU2, GATAD2A, C2CD2, INSC, CYP2R1, COPB1, ATP13A1, PDE3B
Column: mmc2.xlsx-Table_S9-Table_S9_SMR_results_of_procalcitonin_eGenes_in_blood_using_eQTLGen_rseource; mmc2.xlsx-Table_S9-Unnamed_1

Genes (18): TM6SF2, PAX8, EBF2, DIS3L2, FAM47E-STBD1, JAG2, SOX6, IL6R, RRAS2, NPR3, PDE3B, PDE3A, CALCR, CALCB, SPON1, JAG1, TDRD10, INSC
Column: mmc2.xlsx-Table_S11-Unnamed_6

Paper: PMC12902255
